Paper: PMC12673795 (part 5 of 7)
Source: Rummagene, which extracts columns of genes from supplementary tables. Genes are given as human symbols even where the study used another organism, and not in the table's order.

Column: 12967_2025_7353_MOESM1_ESM.xlsx-TABLE_S10-Unnamed_1
Genes (1696): MAP3K7CL CD81 HSD17B7 IVNS1ABP SOFU1 GNG2 IFI27L2 DCXR RBSN ACIN1 TPSB2 CHMP1B PHAF1 TAPT1 KCNRG CFDP1 PLA2G4B HAUS4 BHLHE40 ALDH1A1 ZSCAN25 HADH SHISA2 TMEM86B ACTN1 AOAH WASHC1 ADIPOR2 CDK9 GRK5 PPP4R1 ZNF343 THBS3 ERAL1 ZNF142 RSU1 FRS3 HELZ2 AKR1C2 RNF144B SLC37A1 ANKRD34B CDKN2D FAAP20 TXNL1 CLEC18C CRELD1 SKIC8 KIZ ZNF682 CLEC18A SMARCC1 HMG20A PARD6G VAMP3 CD48 SCAP SLC7A1 LRMDA NPEPPS GLB1L RBM47 KYAT3 SCYL3 ITLN1 SPG7 MB21D2 CNPPD1 SEMA4A XPO7 NR2F6 RALB ERMAP CNOT12 SSH2 PANX1 CUL2 POLR2A HBG2 C8G ZNF205 DGKQ ASL LETMD1 ECD CNN3 TRAPPC8 TONSL CASC3 COPZ2 USP8 ASF1A PARP14 GRAP INSIG2 TOGARAM1 ARHGAP1 GPR27 SIGLEC16 CD83 METTL27 BRD2 CCDC102A TAPBP STAB1 H2BC15 RALGPS1 MSRA MRS2 SLC39A4 PM20D1 TMUB2 CNR2 AKR1E2 EXTL2 FARP2 IL17RC TXNDC17 HSPBAP1 INSL3 TRMT61B CHSY1 INPP5B TRAF3IP3 MRPS9 P4HA1 BTBD2 IDUA CEP192 PSMA2 FAM120A CHN1 PIAS4 SMG7 RWDD1 HROB LPP ELF3 SLC67A1 DNAAF9 RNH1 NIM1K SPACDR ARFGEF2 IL40 SFRP2 ERVK3-1 CHD4 WAC SARS2 TXNDC16 C2 BTBD10 ABHD11 PSMG1 LIPN STMN3 TSPAN3 NID2 PPP1R35 INTS8 VASH1 MEFV CDC37 LMNA FARS2 TENM4 TMEM140 RIN2 SLC25A27 XXYLT1 IL15 ZNF93 TMEM259 CORO6 TEFM DRD4 CDK7 KIF13A AKR7A2 EIF2D ZFAND3 DNPEP BACH2 FFAR2 ATRN TOX SLC7A5 SLC24A3 AGAP1 B3GAT1 AKT1 TRADD TTL KLHL42 CLEC7A DNAJC8 ACP3 ARMH2 AVIL DPF2 ARFGAP3 GNA12 ELOF1 CLTCL1 YIF1A MYLIP ATP23 ZNF559 CKLF NIPSNAP3A CYB5R3 JAM3 SLBP HSD17B13 FAM13A ILRUN DIAPH1 PLA2G7 PARP15 ABT1 ZNF30 HIF1A PIGZ HSDL1 USP13 MAL ANO9 STN1 NUTM2A COMMD7 TMEM161A TRARG1 UBFD1 WFS1 ZNF438 TAF2 CTSH SNX6 MYBPC3 KIAA1143 TMX4 DENND1A TP53BP2 LYRM7 GNAZ PLK1 OGFOD3 CFAP45 SOX12 DRC8 HAAO GM2A DHTKD1 EPOR VDR NSL1 RPL9 SLC23A3 SLC35E1 C4orf33 HRAS SLC35E3 C1QTNF4 ZNF91 TUSC1 DCTN1 TSFM ZNF561 ARHGAP25 MOGS SECISBP2 IFT74 SGCE SLC22A23 CMSS1 SLC8A3 CDV3 SESN2 PACS1 TMED4 NIPAL2 URGCP FURIN COL9A2 ERICH1 RAB2A DCBLD2 MTFR1 BYSL SLC35B2 ERLEC1 GPD2 CDK12 BBS9 MED4 INTS4 WDR19 SCRN2 ANO2 SEMA4B EPHB4 CSGALNACT2 LSM2 SS18L1 SCAF8 NIPAL3 PROS1 UBQLNL MICA NELFE MIEN1 RPS26 VAMP4 B3GALNT2 TFDP2 WDR3 CKMT2 NDN TSPAN16 CCT6B TWSG1 ATP5MC1 CHPF2 ADCY7 CLEC16A PICK1 SLC9A3 PNPLA6 MSL1 TREML2 ATP5MK NT5DC3 KCNA3 ARHGAP27 MED20 FSTL4 LY9 GUCD1 GALNT14 HLA-DQB1 IL27 MAPK7 SARM1 SP2 RPAP3 OXER1 DERA EEA1 MC1R CENPV REPS1 HLA-A ZFP82 TRIM69 ANAPC16 MPC1 SCMH1 WDR25 POU5F1 ANKRD65 VMP1 RABGAP1L ZNF566 LPCAT2 DIABLO NHLRC3 LTBP2 SF3A1 EBNA1BP2 PPP1R14A TIPIN CIMAP2 ALG11 NPIPA2 FIGNL1 SLC25A26 SACK1G EHHADH GINS2 PILRB CXCR6 MT2A POLR1D SLC33A1 KPTN BRI3 SFXN1 CCDC157 SPDYE2B LPAR5 CFAP251 GAA SRBD1 GFM2 EPHA4 C2orf92 TCN1 PTPN22 SIK2 TXNDC12 ABCA7 BIRC7 STAT5A TM2D2 TCTN2 RPS9 UPK3A BRD7 CCNB1 AURKB WDR81 RDH11 BTN2A1 TOB2 TAMM41 BTN3A1 RUSC2 DSE TCFL5 DDX39B CRISPLD2 STARD3 GPANK1 TSTD1 GHRL USP48 CANT1 TMEM163 BMP6 TFG RNASEH2C WRNIP1 RFXANK GET4 GPCPD1 PLEKHG1 FAM149B1 DOK6 CRLF3 SLC41A1 POLR2B ZBTB22 CENPK COMMD10 SUPT20H GTF2B TNFRSF18 GPATCH2L MPZL2 LAP3 LSM7 NT5C2 CENPS LRRC42 PNRC1 RRP36 SH2D3C TEPSIN HECA PER3 HAS1 HEBP1 UBL3 ENDOG PGLYRP2 TSEN2 KRT81 RET MYO10 EML4 ZNF875 TMEM141 CD2AP ETS2 DBNDD1 ZSWIM5 AKR1C1 ZNF211 TSPAN14 NPPA PAQR8 SUN2 PDLIM2 ALG10 SPEF2 KIF26A MPDU1 ZNHIT6 NSMCE2 RSPRY1 CACNB4 RPH3AL ATG4C ZNF491 RGS3 GIT1 CNN2 FASTKD3 RNF215 KDM1B GRB10 TOMM70 KRT72 PLAC9 ENTPD4 STING1 ORMDL3 BASP1 VPS26A ZSCAN32 CAPN8 ITGA9 P2RY13 SLC4A1AP CYP21A2 USF1 AHI1 MOK HEXIM2 ZCWPW1 HECW2 CASP8 MED1 RPAP2 MPRIP MAVS SNU13 NPIPB4 COPZ1 CD300LD ERBB3 PLIN2 GSDMB EXOSC1 GOLGA3 LAT2 ZMYND8 WDR75 FLVCR1 AGAP6 CITED4 DCAF4 CCSER2 PYGB PCMTD1 PDHB PLAAT3 RREB1 ZCRB1 NAPA PDSS1 TMPRSS3 MRPS24 PRMT7 LZTFL1 GABBR1 TMEM14C FBXO34 SUFU WDR45B DPY19L4 USP47 SNAI3 FKRP RNASEH2B TMOD1 ZZEF1 NDRG1 DYNLT2B YWHAG METTL18 TTC39B TIPARP IMPA2 PIGN SIGLEC14 TRIB3 COX11 LSG1 SPSB1 RIF1 CRYZ FAR1 RFFL MAN2C1 INSC NUAK1 SIGMAR1 PPIL3 SLAMF1 GLRX VWA8 CXCL5 CCDC149 SUCLG2 TRIP12 TLR4 ECHDC2 LAMTOR1 ZBTB34 SLC4A5 ODC1 DDX59 RAB6B CENPT ITPR1 PRDM5 TPM1 FHIP1B DIS3L REX1BD TRIM68 PARG PARL FDFT1 DDX17 MTNAP1 P2RY14 APOBEC2 AKAP10 A4GALT CD58 GNAI3 FPR3 OLAH VPS29 CSRP1 PTDSS2 TMCC3 HOXA2 ATP8B4 NFKBIE VMA22 LNPEP GINS3 MKRN2 SPI1 EML6 YWHAZ ATP2A2 TUBB6 MSRB2 LTA HBG1 RAD21 SECISBP2L CAPN11 PRTFDC1 CHURC1 BAIAP3 ITGAE NIPSNAP3B ELOVL4 CFD ATRAID LYVE1 ABCA2 ENPP3 RBM18 ZNF638 CLPTM1 MFSD12 SOS1 PGF LNPK SENP3 WAPL LRRIQ3 SESTD1 CEP20 BLOC1S2 NUP210L CD33 KLHDC3 TNKS2 ZNF692 GRIN3B SCARA5 IQSEC1 IL16 SENP7 CCDC74A FAM161B SNTA1 GIMAP6 PDE2A LILRA4 ANK3 RPS6KL1 JKAMP TIGIT ATF6B KCTD18 KLHL3 PODXL2 MED22 F11R MTX1 ITGA4 BIN1 HOXA1 COMMD2 CTLA4 C1QTNF6 BRK1 PSMB7 GTPBP10 TAX1BP1 SART1 KCNB1 ABCC2 ABCA1 ZSWIM4 TMEM160 TMEM230 TC2N KDM5A MSANTD4 SLX4IP ZNF701 CCSAP ABR USF2 CPSF1 TNFSF14 SDF4 PRSS16 TRMO GCHFR GIMAP2 C1orf122 NCSTN PNLDC1 PIGB SKAP2 GRK4 GIN1 STOX1 PRKG2 LPL PDZK1IP1 CPM KCTD15 SMIM12 BPI LRSAM1 FCHO2 DNAJB9 FAM241A CUL7 CSRNP2 FBLN5 AKAP11 NFIB HACD3 HLA-C DDAH2 TRIM7 SENP6 CDKAL1 THEMIS KCTD2 TMEM200A ZCCHC7 ASAH1 ISCA1 TEC GMPR2 KLC1 PLCL1 IGSF10 ATF3 IL4R UROD SERINC3 TJP3 VCF1 TM4SF19 ADGRG1 SULT1A2 ABHD15 ANKMY2 NUP50 AP3S1 CLDN7 ZNF597 RP9 L3HYPDH FLOT1 AP3D1 AZIN1 HDDC2 CCDC77 FSTL1 KLHL30 TRIOBP ARFGAP2 PCK2 GSDMA FERRY3 CNPY4 NME8 JAML THEM6 MORC3 LDLRAP1 ABCC5 ATF1 PYROXD1 HNMT RNF13 NHERF1 ARHGEF5 SLC25A42 NOTCH2 CDK5RAP3 NOA1 COX20 RAVER2 PSMD8 ADM ECPAS TOMM20 PSPC1 ZNF623 SRPK1 DEXI IFIT1 TSKS COX6B1 ZNF143 MT3 CLEC5A PHIP BCL2L13 HPS4 ATP8A1 ZNF154 NRM DENND3 SEC14L4 ZNF169 MYEF2 TBCK L3MBTL2 EPN2 UGT2B11 TSHZ3 SUSD3 MTRR RPS16 KCNK17 EXD2 NMB DSC1 CYP2D6 PACRGL LGALS9 DMAC1 LRRC46 DUSP8 CAPN3 NBPF3 NUCKS1 NUDT13 TIMM29 RRP7A NKTR RCAN3 TMTC1 DHX8 CTSG DAGLB TRPV4 ERC1 PPP2CB AAGAB METTL25 IKZF1 SYNJ2BP SNX18 ARMC2 CNTRL RNPEP SLC4A2 STK17B HSP90AA1 UGDH SEC13 ZNF792 SLC35D3 UCP3 IKBIP RAB12 IFITM3 PSMA6 CETP LACTB ASPHD2 MARCO CRACR2A RNF5 XRN2 COG1 NENF YIF1B ZNF184 B4GALT1 GALNT6 ST3GAL6 NET1 NTN5 PIGU ASPH MRPS25 LYPLAL1 EXT1 KIAA0753 CORO1B UQCR10 SMURF2 IER5 TNXB ZNF292 NIF3L1 HERC4 CHP1 CENPP MMUT CCNL1 IQCB1 SMUG1 SNX2 PKP4 ZNF773 MAD1L1 TEX101 AXIN1 RNF220 RPS8 DNAJA3 EHMT2 ABCD2 SMAP2 MAP1B SMIM7 SPINK8 NOL8 GATAD2A ZNF696 TRAPPC6B ANKRD36B IL7R ITPKA PUS7 NIT2 SPPL3 TMEM169 ZNF66 KLHL26 SORBS2 RAB29 SNCA ENY2 TOX2 SPP1 HIVEP3 PRXL2B TRIM24 RTKN2 BEST4 GPR65 LIN7C CA8 BEST1 LIMA1 ATP2A1 MPPE1 WASHC4 TMPPE DPP8 ANK1 CRY2 KCNJ12 DGAT2 MAP3K8 C4B ALPK2 SHPK DPEP3 UTP14C ST8SIA4 STK11 GIMAP7 CXCL10 CATSPER1 SLC16A4 C6orf163 TP53INP1 ABTB1 CLNS1A PXDN DHRS13 SPNS1 ABRACL CEP70 NPIPA5 TGDS CEP120 IFT56 EEPD1 COCH ITPR3 BRSK1 DEPTOR NEK1 ANKRD36C ADM2 TRIP6 NCOA2 GCM1 STXBP5 EVA1B CD47 GIGYF1 HPS6 KBTBD2 SLC25A37 ZNF431 NPIPA1 UQCC2 EFCAB7 COL15A1 ATP13A4 DAAM2 ACTR10 TRMT1L UBE2I STAG3 ANKRD9 ESPN SIPA1 SAT2 BUD31 SND1 RASA4 MT1E ARHGAP18 CREB5 EP300 TMED9 GTF2E1 SAPCD2 PIK3C2A SLC25A28 DBNL PRKCA OLIG1 TREX1 MYT1L RYBP NINL UAP1 KREMEN1 ANKRD36 TNIP3 TRPM4 MOSPD3 LGR4 SUPT4H1 PLAGL1 HHEX NINJ1 PINK1 ADAR GAL3ST4 CTU1 PRSS21 AQP11 PLBD1 SESN3 ZNF385A SLC24A5 IMMT MINDY2 TMEM181 KANSL2 KCNE3 CACUL1 ALKBH8 PCYT1A APOBR DNTT DZIP3 TBC1D15 CSNK2A2 WASL PGP CDA SLC17A3 RFC1 SCLY RBPJ SNRNP70 TP53I13 CENPW RWDD2B VEZF1 BRD9 PSMD2 CORO7 DCTN5 SH3TC1 CHRNB1 CRYBG3 SLC29A1 ITPKB PLPPR2 GYPA C10orf105 MKNK2 RCAN1 PCYOX1 ANKS1A ELANE SFSWAP CEACAM21 TFCP2 NOL6 GRHPR STON1 ZNF775 TRAF3IP2 TMED6 TMBIM4 CD209 FAM177B CALM1 ERAP2 KPNA4 PLCH2 AGPAT4 TRABD DUS2 AUH C5 PHACTR4 BMP4 PEDS1 BLVRA FUT8 HACL2 EDC4 KIFAP3 NCKIPSD MDM2 USP10 UPB1 SF3B1 RHOBTB1 CCDC82 INVS EIF2B4 PPP1R13B TRIM10 SLC25A17 CCDC117 PRRC2A PAFAH1B1 CAPNS1 RAB27B PDE3B ERCC2 BTN3A3 FBH1 RPP25L GSAP CASZ1 RCN1 ORMDL1 ADAMTS6 EEIG2 TMEM63A BTBD6 AFF3 DDX24 IL11RA PSMB8 SLC2A8 MARCHF1 ZMIZ2 LRRC28 SKP1 TMEM229B PNPLA1 CEP85 CALHM6 COLEC11 ACSF3 EHD4 RAB3D CRTAP TSPO RPS6KA4 CDRT15 UBTF TXK MN1 HSPH1 CRCP RNF14 GRIN3A NUP153 KRT74 PDCD1LG2 ADARB1 DNAI3 F2RL3 PEAK1 IVD TRIM3 GSPT1 PES1 BLMH CNKSR1 MAPK8IP1 BATF3 ACYP2 BAIAP2 CD177 CTNNBL1 POLG TAGLN2 GATC MAP2K4 GBP6 C6orf136 RIPK4 INTS6 C9orf72 PROSER2 COPS3 POLDIP2 MAP3K13 ATP6V0D1 MICALL1 EIF4B TTYH3 CERS5 HOXA3 VPS16 SERPINC1 AGER GZMB TTLL1 RALGDS CRYBG2 PRRT1 FPGT TMEM119 APCDD1 TTC16 SYTL2 RNF166 RBMXL1 ABCF1 TNFRSF14 CD247 FCRLA TSPYL5 RBBP6 STEAP4 PRKD2 SURF6 ZNF772 SMCHD1 RPRM HMGN2 PHTF1 RPAP1 NANP EML5 BATF IMMP2L FAM135A CSTPP1 PIGP SIGLEC11 ATP5MC3 MCM9 FAHD2B CUL9 COPB1 CABIN1 NAGPA TTLL5 CCNE2 B3GALT9 SUOX ADAMTS17 SPATS2L NFKBIA SRD5A3 SAXO2 CLCN7 PVRIG NEIL2 TEF HLA-DOA NRN1 XYLT1 DTWD2 NUP58 C4A CCDC180 FANCD2 PPIP5K2 ZNFX1 ZNF787 IRF2 TUFM UBE2O PLD6 NEU1 FN1 SNX5 FLYWCH2 MARCHF8 UGP2 MON1B GRAMD2B EFCAB5 FAM76B HLA-DRB1 CBL RASIP1 SCAMP2 CD82 MTHFR LLGL1 HTRA3 CD200R1L WBP1L C12orf75 AFAP1 POLR2L DNAJC21 LST1 SLFN13 PPWD1 C11orf21 RNF182 AASDH ARL15 SIRT3 CXCL1 H4C8 R3HCC1L CSNK2B NME6 TMEM170B CNKSR3 IPCEF1 NUMA1 PARD3B ZNF85 MACROH2A1 ZDHHC20 BET1L NDUFC1 IER3 SPATA33 RBM43 USP38 ZSWIM7 FBXO33 HP1BP3 LEFTY1 TIMMDC1 TOM1L2 CHI3L2 HDHD2 OSTM1 MR1 TASOR SEZ6L DHX58 TRPV5 HLA-DQA2 N4BP2 HMGN4 RASA4B GALNT9 GIMAP1 CDC50A SYNJ2 ALG3 DNLZ PARVG SMAGP GSK3B OGFOD1 RNF112 RPL17 TENT4B TMEM14B ZNF763 SLC40A1 MERTK SLCO4C1 TRIM8 TMCC1 VPS8 CEP85L ARHGAP33 RCVRN CLHC1 ANKZF1 COL4A1 OPN3 NAE1 LRRFIP2 ZC3H12D GORASP1 C16orf86 CDC25A PTPRJ UBE2E2 TMEM179B SSC5D PDZD7 RMDN3 RGP1 NLGN2 NUDT1 HACE1 UBAC1 NIBAN1 PSME3IP1 NCR3LG1 TM9SF2 C1orf87 ANXA2R RCSD1 ABCB9 MVD ZNF324 EPS15 CCDC92 BMPR1A TLCD1 CD55 COL11A2 SLC23A2 MAN1A1 MARS2 DDOST MROH6 RPS18 SF3B3 PI4KA DHX36 PTK7 TECPR1 ELF1 PUS7L MNMIP1 AVL9 KMT5A TMX3 IGFBP3 CYP26B1 WDR97 ZNF717 ABCD3 GID4 PSMD9 TUBB H2BC5 TMEM167B SLC4A8 SFXN3 NQO2 NDUFC2 SLC16A5 MS4A4A NFATC2IP ACTR5 CDRT4 POGLUT1 ASXL1 DYNLT1 OTULIN KRT86 TYK2 SIGLEC12 MLYCD B3GNT2 MRPL36 USP1 PARD6A FADS3 MAP4 KLC4 THAP12 LY75 HERC1 PTPRE ESR1 KLHL36 ZNF585B FOLR2 ISY1 SLC25A24 TBC1D13 ZNF266 ACD CCT8 CATIP UTP23 TRNT1 CINP WHRN SGPL1 EMP1 ALKBH1 ELP1 ZSCAN26 NAGA KLC3 JAKMIP1 PPP1CB ZNF605 AKAP7 SF3B2 HOXA5 UFSP1 ZNF74 EDARADD BAG1 CTBP1 MUC4 RNF141 TCF25 ALDH5A1 CLCN6 RMI2 VPS28 TBC1D2B C11orf58 RFPL4A RIN1 SURF1 NUP85 SNTB1 ATP11B ZNF837 RELL2 DAPK2 CCDC154 CTNNB1 ABHD8 CCDC50 RUNDC3A SIGLEC6 TACC3 LBX2 GSDMD PKD2L1 UBE2L3 ATP6V1C1 UVSSA CCDC159 LGALS8 NOXA1 LIN7B RHOC DNAJA2 VPS35L RAB4A RELCH CA13 CD300E EXOSC6 KEAP1 ZMYM6 TBXAS1 SLC25A3 GBA2 CRIPT RPL22L1 TMEM97 SLC26A11 UQCRC1 NRROS IFI16 SCRIB CNDP2 BCO2 MST1 ZNF664 OSBPL5 KIAA0586 APIP ARHGAP12 KRT73 PRKD3 PYCR2 USO1 NUP54 ZFYVE19 PAM STYXL1 CFAP70 FAM193B HLTF RIPOR1 ZBTB7B CLIP2 THAP5 SEC14L2 DIPK1A PARP4 NFKBIL1 SMIM14 PGAP3 MVP DDT EIF3L GNGT2 NOC3L ZNF496 KDM3B TEK ZFYVE26 NFE2L1 TSPOAP1 CPA3 ADORA2B C17orf75 SPAG7 FRAT2 LNP1 LCN8 CSF3R ABHD3 AVPI1 CTIF L3MBTL3 PTRH2 PIK3IP1 ANXA11 MMEL1 PCCB MAX SASH1 EIF2AK1 AMZ1 OAS3 CKM NUP205 RHOU PROK2 U2AF1L4 S100A12 PGAM5 PEBP1 POLR2M MSL2 NOP10 SAMD8 LRWD1 DYRK1A AMPD3 BROX CBR3 UTP15 ALS2 TRABD2A TIMM22 SCP2 POLR1E COPA FHOD3 TGFB3 TIGAR NDRG2 MS4A2 PGM2L1 TMEM79 FBN1 TNIP2 RETREG3 SRI POLR3K

Column: 12967_2025_7353_MOESM1_ESM.xlsx-TABLE_S10-Unnamed_13
Genes (1702): CRTAP DDOST ZNF211 SKP1 CCDC92 RBBP6 CETP TTLL1 EIF2D BTBD6 AVL9 L3MBTL2 NUP205 MAD1L1 HIF1A NAE1 NOA1 ATF6B SRPK1 CCDC102A CPA3 DNLZ COPZ1 MAN2C1 CANT1 ZNF91 BTBD2 GPR27 C6orf136 TMEM63A AFAP1 CITED4 TGFB3 NEU1 HSDL1 HEXIM2 MRPS25 ABCB9 SCARA5 CHURC1 TSPAN3 THEM6 IFT56 CHMP1B BBS9 KLHL26 UQCC2 PLBD1 WFS1 KIFAP3 SERINC3 EPOR RBM18 SFRP2 IER3 RHOC XPO7 PVRIG NAGA HACE1 OPN3 ALKBH8 EIF2AK1 SLC24A3 HACD3 KIF26A BCO2 WDR81 L3HYPDH ZNF205 CNN3 CERS5 RNH1 ODC1 GCM1 ZNF266 SLC67A1 DDX17 MERTK MST1 MAP4 LLGL1 CXCL10 NDRG2 TRMT61B PDCD1LG2 GABBR1 POLR2B MED22 LTA PRKD2 FAM13A TNFRSF18 ZNF682 DDX39B GMPR2 GRB10 SMAP2 ERAP2 TMEM163 ALPK2 RTKN2 BLMH INTS8 SURF6 TRAPPC8 EXOSC1 RSU1 KIZ ATF3 WDR3 ORMDL1 C4orf33 RPS26 TMED9 NET1 AAGAB MED20 HRAS TXK ANKRD36C BAIAP3 MAP3K8 LRRIQ3 NFATC2IP GM2A TECPR1 GINS3 CHPF2 CXCL5 GRIN3A AVPI1 MDM2 LAP3 JAML DYRK1A EFCAB7 NPIPA2 CNPPD1 ZNF431 KLC4 SUPT20H GCHFR HSD17B13 GTPBP10 SENP3 PLAGL1 KMT5A ENPP3 PSMD9 SMUG1 TXNDC16 PRKCA DNAJC21 TMEM169 ZCRB1 NUDT1 TSEN2 MICA ABCA1 NIT2 MPDU1 CUL7 COMMD10 BLOC1S2 SF3B2 MSRA TFG TXNDC17 WASHC1 SEC13 C2orf92 RGS3 RCVRN NUDT13 CXCR6 CD58 FAM177B MT2A AFF3 ARFGAP3 ZDHHC20 TIGAR B4GALT1 ETS2 TRMT1L TMEM79 COPS3 GAL3ST4 RAB3D CATIP POLR2L TENT4B CATSPER1 ANKZF1 IVD RNASEH2B HROB DDAH2 TMPPE NFE2L1 DSC1 CCT6B STAG3 YWHAG EEA1 CLEC7A HTRA3 SCRIB SIPA1 NOL8 ANK1 CNKSR1 WASL ECPAS RNF215 INTS6 F2RL3 WDR19 RFC1 IMMP2L CCDC50 GUCD1 TMEM259 TEX101 SIK2 AXIN1 H2BC5 SPAG7 KBTBD2 PDE3B USP48 CD2AP UQCR10 ABCF1 TMEM230 TMEM119 RPH3AL SLC22A23 TRIP12 CDK9 LGALS8 SEZ6L STMN3 FAHD2B PUS7 PLK1 SLC2A8 PICK1 ABTB1 ANKS1A IGFBP3 SPPL3 COX11 TUBB6 DYNLT1 CNOT12 ASL MKNK2 EPHB4 NELFE CD300LD ZFYVE19 ZZEF1 NOC3L GRAMD2B FSTL4 DENND3 ZNF763 C1QTNF4 ANKRD36 PER3 ECHDC2 FLYWCH2 SPDYE2B ATP2A2 TM9SF2 IKZF1 TBC1D13 CASZ1 BTN2A1 MAL AP3D1 SCLY MS4A2 MINDY2 CLEC5A RMDN3 LAT2 TRIM24 ATP8B4 CDKN2D ZNF184 SLC39A4 KCTD2 SENP7 PDLIM2 XYLT1 GRK5 BEST4 CAPN11 DAPK2 ATP6V0D1 TMCC3 ZNF30 FARS2 DDX24 DBNL SMIM7 KYAT3 TFCP2 SUPT4H1 LRSAM1 ZNF561 OTULIN LETMD1 ZCWPW1 CCNB1 SLC4A5 AGAP1 CAPN3 CTSG GIMAP1 TYK2 CNPY4 PHTF1 CTLA4 PDSS1 NID2 MYO10 ESR1 SKAP2 HPS6 ARFGAP2 FCHO2 EFCAB5 HECA STEAP4 DOK6 ZBTB22 MVD SLC25A17 TRPV5 SLC7A1 MYT1L KIF13A SCAF8 PNPLA6 IQCB1 PRRC2A OXER1 SYTL2 HOXA2 CTIF S100A12 WAC ALG11 PHACTR4 ABCD3 MAX ELANE F11R CA8 DMAC1 USP8 GIMAP2 AKAP11 SLC40A1 TRPV4 COL15A1 TRNT1 SF3B3 XXYLT1 VPS8 FHIP1B PSMA6 ACTN1 EEIG2 CENPT IL16 TEF CTNNB1 NUP210L KLC3 WHRN FARP2 ELOVL4 HP1BP3 NUP50 SCMH1 RYBP SIGLEC16 DHTKD1 GOLGA3 KLHDC3 FURIN VEZF1 CKMT2 CENPW SNRNP70 RRP36 TRABD HBG2 DCTN1 HERC4 ZNF787 EPS15 IL7R ISCA1 C1QTNF6 TRIOBP OGFOD3 TSFM ANKRD65 NPIPB4 CENPV IL27 B3GNT2 RIF1 NINL WBP1L RCAN3 BMPR1A SUN2 MRPS9 PARP14 LRMDA LRRFIP2 IFI27L2 CLHC1 PACS1 SART1 KRT81 MUC4 GSAP LRRC28 DERA RP9 NDRG1 CFD FCRLA SUCLG2 CENPS CDC50A SEC14L2 GALNT9 DPP8 HAUS4 CTSH STYXL1 PARD6A LIN7C PRSS16 ATF1 PKD2L1 LYRM7 ZNF74 NRROS GATAD2A CD47 KIAA0586 CXCL1 MROH6 PTPRJ HIVEP3 UGP2 RELCH CALHM6 DCTN5 ITLN1 ABCA7 PLEKHG1 LIPN RPL9 FAM241A WAPL AKAP10 OAS3 SESTD1 ZNF837 RPS9 H4C8 PSME3IP1 ARMC2 BHLHE40 MTHFR POLR1E EVA1B RFFL LGALS9 CENPP IRF2 CD33 ADGRG1 TRADD PARP4 MCM9 TMUB2 MOK TAPT1 TREML2 PGLYRP2 SNX18 TMEM161A ATP5MK SLC25A27 KPTN ZNF605 COCH EML5 MED1 UBL3 SULT1A2 AHI1 STAB1 CKM HSPH1 C4B KLHL42 GID4 RPRM MTX1 HACL2 PPP2CB RNASEH2C GAA TNFRSF14 DDX59 WDR97 IL17RC WDR45B KLC1 TMEM179B RNF13 CPSF1 TNKS2 POU5F1 TNIP2 IFI16 ZSWIM4 TAX1BP1 LILRA4 ZNF85 EHHADH ZSWIM7 VPS29 RIN2 PRMT7 FAM76B RAB2A MRS2 MSRB2 ZNF638 CSF3R CDC25A ITPKA PAQR8 ATP8A1 FLOT1 PYROXD1 PXDN CRYZ ZNF692 ZNF169 EHD4 GRAP ZNF566 DRC8 RPAP3 MTRR BTN3A3 NUTM2A ANKMY2 REPS1 AQP11 SH3TC1 SLC16A5 RAB29 RPS16 NUP85 ECD USO1 ZBTB34 CCDC154 ZNF496 SIGLEC11 CNR2 VAMP4 UQCRC1 NRM FSTL1 SLCO4C1 NBL1 FIGNL1 ASAH1 KRT74 MSL1 PIK3IP1 SLC35B2 FAM120A PIGN TWSG1 ACTR10 SCAP ALG3 CSNK2B NUP54 MB21D2 CPM CAPNS1 PARP15 SIGLEC12 FUT8 TJP3 TIMMDC1 USP10 TMEM200A PHIP TCFL5 ADAMTS17 PPWD1 MFSD12 CDC37 VPS28 DHRS13 CA13 SFSWAP C17orf75 GLB1L POLDIP2 APIP TRPM4 MYEF2 CD48 CSRNP2 INSIG2 TCTN2 SCP2 TSTD1 TM4SF19 ZNFX1 UGT2B11 GPCPD1 ELOF1 BAG1 CCDC77 MARCHF8 TLCD1 FBXO34 MAP3K13 BASP1 TIPIN KLHL36 ZNF292 ZNF143 RREB1 ABHD11 ITPR1 ERBB3 TSHZ3 NKTR SARM1 DCXR CYB5R3 LZTFL1 XRN2 KLHL3 RIN1 ZSCAN25 HMGN4 DNAI3 ANK3 SUSD3 VAMP3 NBPF3 SMG7 ANKRD34B CRCP HBG1 PES1 NUAK1 KDM5A FOLR2 TSPAN14 CNDP2 RPL17 ST8SIA4 MMUT PRDM5 CYP21A2 USP38 GSDMB NANP PLAAT3 KDM1B SNAI3 PLD6 EDARADD PACRGL ADAMTS6 SSH2 MTNAP1 CEP70 TMBIM4 NT5DC3 MOGS NCSTN PTPRE SMIM14 TSKS PRKG2 SKIC8 EXTL2 SLAMF1 L3MBTL3 TAF2 CDA ERC1 SRBD1 KPNA4 SLC24A5 NR2F6 TIMM29 GZMB EEPD1 ZMYM6 UBAC1 GSK3B CD247 TOMM70 ARHGAP25 ATP2A1 TAMM41 GSDMA SLC4A8 ADAR CDK7 VDR RFPL4A STAT5A SIGLEC6 PLAC9 SMARCC1 TSPAN16 UBQLNL FAAP20 GINS2 FANCD2 DNPEP CLPTM1 COL9A2 PRXL2B ANAPC16 PGP CCDC74A AGPAT4 RUSC2 ZNF585B TRIB3 TRAF3IP3 SF3A1 CD83 MYLIP CLTCL1 ACYP2 YWHAZ VPS26A SEMA4A DEXI TRABD2A DUS2 C10orf105 PPP1CB CLEC16A COLEC11 TEK LRWD1 PIK3C2A NMB NQO2 SLC35E3 MAVS KRT73 ZBTB7B TRAPPC6B RPAP2 MT1E BIRC7 DIABLO CREB5 PUS7L UROD GIMAP7 PKP4 NDN SPSB1 HOXA1 HOXA3 TMEM167B NDUFC2 TM2D2 SUOX EIF2B4 STK11 ARHGAP1 TNXB FAM161B CFAP45 H2BC15 PDPK1 CALM1 CHI3L2 STARD3 HMG20A NME8 CRELD1 SPG7 TP53INP1 PLA2G7 SLC25A26 DCBLD2 UBE2I TTYH3 ZNF875 PGF NPPA DYNLT2B AKR7A2 UPB1 USP1 AKAP7 DAAM2 UVSSA MORC3 CRYBG2 DUSP8 ADIPOR2 SLC25A24 PEAK1 B3GALT9 METTL18 DCAF4 DZIP3 KCNE3 GATC TC2N C12orf75 C11orf21 CTBP1 KIAA1143 P4HA1 DNAJA2 PLPPR2 EP300 PARG ERICH1 SLC23A2 NAPA COL11A2 NSMCE2 ZNF717 CNN2 MT3 IFIT1 GLRX SIGMAR1 ARHGAP27 LDLRAP1 DBNDD1 UPK3A LYPLAL1 CACNB4 SASH1 SLC35E1 TMED6 BIN1 ADARB1 ZNF154 CCDC117 ALDH1A1 COX20 C11orf58 SLC4A1AP UAP1 DGKQ RALB ACSF3 GNAZ CRLF3 PRORP TMPRSS3 DIPK1A NFKBIL1 LST1 APOBEC2 SFXN1 TRIP6 CCNL1 PCCB HPS4 IFITM3 UGDH PTPN22 COG1 PARL SLC33A1 CFDP1 TRMO HADH ARFGEF2 RALGPS1 KRT72 VASH1 SLX4IP ADCY7 GPR65 ZNF385A ITGA9 GRK4 IDUA ASPHD2 MYBPC3 KDM3B RNF5 HLA-C NFIB IFT74 CCDC180 TMX3 SNTB1 ATRN CTNNBL1 TAPBP INPP5B PNLDC1 AOAH MAP3K7CL BACH2 CEP192 ALS2 SLC16A4 WRNIP1 SNTA1 TOX2 ARHGEF5 C1orf122 ZSWIM5 MNMIP1 SPACDR IER5 ATP13A4 RNF220 GIMAP6 GIT1 CDK5RAP3 ZNF696 COX6B1 CD209 SECISBP2L AMPD3 RNF14 TIGIT TMCC1 TMEM141 OSTM1 SLC23A3 MTFR1 TFDP2 SLC9A3 MLYCD COPB1 STN1 PROK2 PODXL2 CASC3 JAM3 TCN1 TXNL1 CEACAM21 UCP3 SEMA4B PRTFDC1 FFAR2 SNU13 MAP1B KCTD15 FDFT1 SLC41A1 ASF1A CDRT4 TRIM10 PPP1R13B IPCEF1 TOMM20 NIF3L1 SMCHD1 CSTPP1 GHRL RCN1 POGLUT1 ABT1 SH2D3C FBH1 BPI KCTD18 PTK7 GYPA C6orf163 R3HCC1L PINK1 TRAF3IP2 FAM174C HDDC2 CHN1 TP53I13 PNPLA1 KIAA0753 PGM2L1 NIPAL3 ZNF773 ANKRD36B GIGYF1 SOX12 RBSN CORO7 C4A SPP1 BTBD10 COPA DNAJC8 HLA-DRB1 NT5C2 RBPJ GRHPR TMEM181 DEPTOR TUFM FAM193B DPEP3 THBS3 MAN1A1 AUH NSL1 PIGZ MACROH2A1 DPY19L4 PSMD8 NFKBIA TIPARP RNF182 THAP5 BATF3 LNPEP VCF1 ANXA11 RPP25L TP53BP2 SAPCD2 NLGN2 RIPK4 SNX2 KCNA3 BROX SLC29A1 CCSER2 RWDD1 NEK1 ITPKB ADORA2B ZNF324 PIGU ELP1 SLC25A37 RBMXL1 CCDC149 SS18L1 AASDH ALG10 C8G ERAL1 CSGALNACT2 INTS4 ILRUN SENP6 PIAS4 TACC3 EHMT2 POLG IMPA2 FHOD3 MR1 ANKRD9 BMP4 GBA2 ZCCHC7 OLAH SERPINC1 NCR3LG1 VPS35L ALDH5A1 ATP5MC3 MAP2K4 SPNS1 CLCN6 PRSS21 NRN1 MSL2 LGR4 SYNJ2 HLA-DOA COMMD7 RNF141 NPIPA1 FKRP KCNRG LNP1 ABHD8 PCMTD1 GFM2 PSMD2 STXBP5 SLC37A1 SOFU1 MARCHF1 MIEN1 CHRNB1 TAGLN2 IL15 SHISA2 ABHD3 AURKB ACIN1 SESN2 CRY2 COL4A1 COMMD2 CRYBG3 SURF1 PYCR2 TMEM140 SLC7A5 LSG1 HERC1 RMI2 MSANTD4 IL11RA RNF166 BRD7 ZNF66 TTL ARHGAP18 AKR1C1 PANX1 A4GALT EIF4B TMEM160 VPS16 C2 STK17B RETREG3 TENM4 ADM EMP1 SCRN2 SAMD8 RPS18 USP13 LPP NENF TOGARAM1 P2RY13 PSMA2 WDR75 NUP58 TGDS LPCAT2 SACK1G TTC16 ZNF772 CENPK VMP1 ALKBH1 ISY1 NIBAN1 HHEX DGAT2 MPRIP MARS2 EDC4 GNG2 ITGAE ZSCAN32 DAGLB UBFD1 ABHD15 TMEM229B PAM HLA-DQA1 SPI1 INSC GTF2B NME6 HSPBAP1 STON1 UTP23 RPAP1 CBL ABR LEFTY1 CBR3 ADM2 CORO6 IVNS1ABP INVS DHX8 CLNS1A CSNK2A2 IKBIP GPD2 MVP IQSEC1 TBXAS1 AGAP6 RAVER2 PLCL1 MKRN2 GALNT6 CCNE2 BLVRA GTF2E1 N4BP2 SEC14L4 CORO1B OSBPL5 GPATCH2L CFAP70 PGAM5 HLA-A CRISPLD2 ARHGAP12 DRD4 TMEM14C ZFYVE26 UBE2L3 HSP90AA1 RNPEP TBC1D15 TSPOAP1 FPGT CHD4 DIAPH1 LPAR5 UBE2O SESN3 CLEC18A PDE2A RAB12 GORASP1 SRD5A3 MON1B TIMM22 LCN8 CHSY1 TONSL CCDC159 PARD3B ABCD2 MARCO PGAP3 CCT8 TTC39B UFSP1 RPS6KA4 LIMA1 ITGA4 AKR1C2 BCL2L13 ACP3 ZNF792 BET1L REX1BD SPATS2L FERRY3 SMAGP ABCA2 MPZL2 P2RY14 CACUL1 NUP153 TASOR LIN7B PDZK1IP1 UTP14C EPHA4 ZNHIT6 CSRP1 SIRT3 CEP85L SNX5 DENND1A LY75 FAM149B1 EXT1 ZNF623 RBM43 AGER BAIAP2 FLVCR1 MEFV CLIP2 PIGP EIF3L SMURF2 MPPE1 AMZ1 GBP6 FAR1 DPF2 NOTCH2 CD55 CFAP251 ARL15 CHP1 LOC124900275 TUSC1 SCAMP2 TEFM ZMYND8 TMEM86B BUD31 POLR1D FASTKD3 TOM1L2 ARHGAP33 DNAJB9 SAXO2 ASPRV1 CINP TBC1D2B FRAT2 ZNF775 TRIM8 CCDC157 SLBP MAPK7 ZNF701 RET CNTRL SLC8A3 NINJ1 RCSD1 SPINK8 SORBS2 IL40 TRIM7 NIPSNAP3A MAPK8IP1 PLCH2 NAGPA KCNB1 MS4A4A EML4 ACD PLIN2 CYP26B1 SFXN3 SMIM12 GNAI3 BTN3A1 CLECL1 USF2 MC1R LACTB ASXL1 HLA-DQB1 TUBB MN1 RAB6B SGPL1 SSC5D SF3B1 EBNA1BP2 USP47 HELZ2 APOBR ZFP82 RRP7A TCF25 BRI3 NOP10 MMEL1 DHX58 TMEM170B PPIL3 ERLEC1 PCYT1A ERVK3-1 TRARG1 YIF1A RPS6KL1 DNAAF9 ZFAND3 SNX6 AZIN1 ST3GAL6 HNMT NUMA1 PEDS1 PCYOX1 CDKAL1 TXNDC12 ENDOG PPIP5K2 METTL27 SRI KRT86 C5 LAMTOR1 TLR4 OGFOD1 FBN1 U2AF1L4 ATP23 CD200R1L DIS3L BRD2 SHPK UTP15 RUNDC3A AVIL PIGB HAS1 TMED4 PSMB8 IGSF10 FADS3 ZNF597 ELF3 SND1 PARVG RPL22L1 NHERF1 RALGDS ZNF491 PLA2G4B CKLF SLC26A11 SGCE SLC17A3 ACTR5 ZC3H12D SPEF2 RHOBTB1 PTRH2 TMEM14B INSL3 AP3S1 CDV3 ELF1 SECISBP2 RNF144B SLC25A42 HEBP1 NIM1K TRIM3 PTDSS2 C1orf87 NDUFC1 MED4 HOXA5 TMX4 HAAO RGP1 ENTPD4 NTN5 TSPO TRIM69 MPC1 BEST1 MRPL36 SLC25A3 PROSER2 SYNJ2BP EPN2 VWA8 CEP20 USF1 LY9 ZNF664 LRRC46 PPP4R1 TMOD1 URGCP FAM135A CEP85 ASPH CDK12 LSM2 BRD9 ZNF142 RABGAP1L COPZ2 ABCC5 PHAF1 OLIG1 WASHC4 TMTC1 THEMIS PDZD7 CAPN8 HECW2 KREMEN1 CLDN7 PEBP1 CUL9 HDHD2 JKAMP TRIM68 CLCN7 ERMAP LBX2 RELL2 SLFN13 ZNF343 RIPOR1 TPM1 NPEPPS CASP8 HSD17B7 THAP12 CNKSR3 CD81 NFKBIE MRPS24 ORMDL3 ATP6V1C1 KCNK17 CD177 CYP2D6 ZNF93 BRSK1 ATG4C PILRB CRIPT BMP6 TSPYL5 ERCC2 NUCKS1 ANO2 NPIPA5 GNA12 RHOU SIGLEC14 RSPRY1 PSMB7 TOB2 GIN1 NIPSNAP3B LRRC42 CRACR2A UBTF GSPT1 TMEM97 SAT2 CEP120 DHX36 BYSL GRIN3B EXD2 SARS2 CMSS1 CCSAP SLC4A2 IL4R TBCK RAD21 ZNF559 YIF1B GALNT14 ABCC2 LSM7 TNIP3 TOX POLR2M NIPAL2 TNFSF14 ATP11B HMGN2 CUL2 SP2 PNRC1 RFXANK DTWD2 ZNF438 FBXO33 KLHL30 ENY2 ZSCAN26 CIMAP2 ITPR3 VMA22 LTBP2 SLC35D3 PYGB RAB27B RASIP1 LNPK PARD6G LYVE1 SOS1 DSE PPP1R14A PSMG1 PROS1 PDHB RAB4A STING1 TREX1 ZMIZ2 PM20D1 SDF4 RWDD2B POLR3K MOSPD3 ANXA2R ARMH2 ESPN RCAN1 DNTT ABRACL FPR3 ATP5MC1 KANSL2 CDRT15 PRRT1 SNCA CABIN1 LPL RASA4 DDT NCKIPSD SUFU FN1 ATRAID AKT1 TTLL5 SPATA33 JAKMIP1 FBLN5 NEIL2 ANO9 NHLRC3 STOX1 RPS8 UBE2E2 B3GALNT2 WDR25 PCK2 GSDMD NOXA1 RBM47 GET4 CTU1 MICALL1 CD300E CCDC82 RNF112 C16orf86 BRK1 B3GAT1 KEAP1 CLEC18C PSPC1 TEC HLTF PRKD3 DNAJA3 METTL25 FRS3 EXOSC6 EML6 RDH11 AKR1E2 TEPSIN BATF LMNA GNGT2 POLR2A IMMT C9orf72 TPSB2 NOL6 PAFAH1B1 SLC25A28 KCNJ12 CD82 NCOA2 SCYL3 GPANK1 PPP1R35 PI4KA APCDD1

Column: 12967_2025_7353_MOESM1_ESM.xlsx-TABLE_S11-Unnamed_1
Genes (366): MOG CXADR LXN GAST CSF2RB IL17F AGER PALM3 TMPRSS15 CA11 TRIM58 LZTFL1 CRTAP EFHD1 FGF19 HGFAC RABGAP1L CTSB KLF4 SUSD2 CEACAM20 MMP7 SAMD9L MCAM SFTPA2 MMP15 COL15A1 ENG TRIM40 GGT1 OPLAH ST8SIA1 CILP TIMP3 FGF2 IGSF9 ZNRD2 CD1C LDLR SEZ6 OMD RSPO3 RNF5 PYDC1 GC NTF4 MPIG6B CXCL3 LGALS8 CDH5 RGCC CEP20 LGALS7 OMP ZFYVE19 S100A4 ADAMTS4 NOTCH3 SHISA5 FKBP5 MUC2 SERPINA6 CEP43 YAP1 ITGB5 XIAP LPCAT2 TOP2B PHOSPHO1 PARK7 SFTPD PTS ATP6V1D COL5A1 EVI5 HDDC2 ANKMY2 SFRP1 CANT1 SLC51B ADGRE1 ACADM HJV SCP2 NCR3LG1 AKR1B1 TNFRSF4 MTHFSD CD209 CCL24 LHPP MSMB SNX18 MRC1 FAM171B PRTFDC1 REG1B VASH1 CHMP1A LRIG1 SPAG1 ECI2 MCFD2 MGMT DPP4 PCDH1 PXDNL OCLN DCUN1D1 CLUL1 NUCB2 ENPP6 PRELP CDSN GLRX5 APOH LBR PTK7 SPRING1 CSDE1 GZMB TRIM5 TNFRSF12A BMP10 CD55 ACY3 MORF4L2 ABO BACC1 ITGA2 SPINK2 UGDH LAMP3 LMNB2 CD74 LRRN1 ICA1 TXNL1 FBLN2 SERPINC1 PHACTR2 RGS8 PTH1R IGFBP1 ASPN MEGF11 C2 CD164L2 SAXO6 ST6GAL1 ENTPD6 CA13 CCN2 CEACAM1 LY9 CBLN4 HSPB6 KLK1 CLEC1A ITGB6 VWA1 GAL SPARCL1 PRKAB1 NOTCH1 CTSD CNTN2 CD86 FBP1 NAA80 HMCN2 PBXIP1 KLK4 ORM1 SCGN CD27 NCS1 INHBC MINDY1 MOCS2 SBSN CCN3 DPEP1 KLK8 RAB44 SORT1 CRYBB1 ADA PALM2AKAP2 AMBP TRAF3 GSR FH GNPDA1 GTF2IRD1 NPPB LEFTY2 COL1A1 EDA2R CPA1 NUBP1 QSOX1 OXT AIDA PER3 LGALS4 UROD SCARA5 CCL27 CHI3L1 LRP1 PAPPA BOLA1 ANGPTL1 PCDH9 PDIA5 ATRN PNPT1 FNTA LEPR CNTN5 ADAM12 MLN NT5C LACTB2 SOD3 GYS1 DCBLD2 STAU1 CA12 CHLSN NIT1 CD70 CIT IL33R ABHD14B NMI TXNDC9 ATXN3 LRPAP1 KRT18 ERBB3 NPHS1 TIE1 NENF APPL2 VAT1 CUZD1 WFDC12 PTPRK DNAJB1 CETN2 C5 ANGPTL7 BPIFA2 TREML2 IGSF8 EIF1AX SH3BP1 CRLF1 GLRX HSPB1 LHB FKBPL PKD2 TXN LYZL2 CD63 SERPINB6 GDF2 WAS ITGB2 CR1 CALCA TRIM21 ANXA11 CLEC7A C1QBP TSPAN7 CRYBB2 FCER1A TTN SIAE NFATC1 SNED1 PCBD1 PCDH17 CD8A EPHA1 DTD1 HSD17B14 SLC27A4 MRPL58 IMMT SHD SLITRK2 ST3GAL1 RBPMS PGLYRP2 TBL1X UNC79 VWF PECR VAMP8 UROS IL36G THAP12 ALPI ROBO4 CD36 ECHDC3 VWC2L BCL2 CXCL9 DUSP29 RCC1 DEFB104A CHRDL2 BTN2A1 AGT APOBR ADAM9 GIMAP7 TYRO3 CRELD1 RBKS CACYBP EXOSC10 AAMDC SIGLEC1 GLYR1 CTSS RARRES1 BPIFB1 ARHGAP1 SAT2 DSG4 CNTNAP4 CRACR2A FABP1 ITPA TPMT LILRA6 NFATC3 MMP12 KHK AZI2 PAIP2B PSMG4 VSIG10L TLR3 IL16 TCTN3 STX7 RIPK4 CLMP RPA2 SPINK8 PCARE CRYM IFNGR2 RRM2 MAMDC4 ART5 GBP4 MMP8
